Source: Rummagene, which extracts columns of genes from supplementary tables. Genes are given as human symbols even where the study used another organism, and not in the table's order.

Genes (8): SMAD3 ADGRV1 HLTF EGFR ADAM19 RAD18 FSCN1 HDAC4
Column: cancers-14-04128.nxml--Downstream_Targets

Paper: PMC9454675
